Paper: PMC10986088
Source: Rummagene, which extracts columns of genes from supplementary tables. Genes are given as human symbols even where the study used another organism, and not in the table's order.

Column: 12933_2024_Article_2210.nxml-Table_2-Variants
Genes (22): CRP, CXCL9, CCL20, CCL28, DNER, LIF, CCL13, FGF19, CD274, FGF23, TSLP, CXCL6, CD5, TNF, IL6, IL10, CXCL10, CCL19, SULT1A1, CCL2, FGF21, IL12B
